Gene lists read by software from the paper's tables and supplementary files (Rummagene). Names were converted to human gene symbols, whatever the organism studied; row order is not kept.

Genes (12): EGR1, ESR2, ETV1, FOS, GRHL2, HOXA6, IRF3, KLF4, MEIS2, POU5F1, RUNX2, VDR
Column: 41588_2025_2343_MOESM3_ESM.pdf-8-ZFP692; 41588_2025_2343_MOESM3_ESM.pdf-8-ZFP692_1

Paper: PMC12513835
